Gene lists read by software from the paper's tables and supplementary files (Rummagene). Names were converted to human gene symbols, whatever the organism studied; row order is not kept.

Genes (1662): AADAT, AASS, ABCA10, ABCA8, ABCA9, ABCB1, ABCB8, ABCC4, ABCG5, ABHD11, ABHD18, ABHD4, ABLIM3, ACACB, ACADL, ACADSB, ACADVL, ACCS, ACLY, ACO2, ACOT12, ACOX2, ACSL1, ACSL4, ACSM1, ACSM2A, ACTN4, ACTR6, ACVR2B, ACY3, ADAM15, ADAM19, ADAM9, ADAMTS1, ADAMTS13, ADAMTS2, ADAP2, ADARB1, ADCK1, ADCK2, ADCY1, ADD3, ADGRA3, ADGRG7, ADH6, ADHFE1, ADRA1A, ADRB2, AEBP1, AFM, AGAP1, AGAP6, AGAP9, AGER, AGL, AGPAT1, AGTR1, AGTRAP, AGXT, AHDC1, AHI1, AHSA1, AIMP2, AKAP17A, AKAP8, AKIP1, AKNA, AKR1B10, AKR1C3, AKR7L, ALB, ALDH2, ALDH3A1, ALDH8A1, ALDOA, ALDOB, ALG1, ALPL, AMDHD1, AMOTL1, AMPD2, AMT, AMY2B, ANAPC11, ANG, ANGPTL4, ANK3, ANKRD1, ANKRD10, ANKRD24, ANKRD27, ANKS4B, ANLN, ANO1, ANO10, ANO6, ANXA10, ANXA2, AOPEP, AP1S1, AP3B1, AP4B1, APAF1, APBA1, APH1A, APOA1, APOA5, APOC3, APOF, APOLD1, AQP7, ARAP3, ARF5, ARFGEF2, ARHGAP26, ARHGEF10L, ARHGEF26, ARHGEF7, ARL16, ARL17A, ARL4D, ARMC5, ARMCX3, ARRB1, ASB1, ASGR1, ASGR2, ASL, ASPA, ASPDH, ASPG, ASPH, ASPM, ASS1, ASXL1, ATF3, ATF5, ATF6B, ATF7IP2, ATG2A, ATL3, ATOH8, ATP11A, ATP11B, ATP1A1, ATP1B1, ATP2A2, ATP2A3, ATP5ME, ATP6V0E2, ATP6V1C1, ATP6V1H, ATRN, AURKA, AUTS2, AVPI1, AZGP1, B3GNT3, BAG2, BAK1, BAX, BAZ1A, BBS10, BCAP31, BCHE, BCL3, BCL6, BCL9, BCO2, BDH2, BGN, BHMT, BIRC5, BKGD, BLNK, BMP1, BOP1, BPNT1, BPNT2, BRD10, BRD4, BSG, BTN2A2, BZW2, C12orf75, C1QTNF1, C1R, C1orf162, C1orf198, C1orf50, C21orf91, C2orf42, C4A, C4B, C5AR1, C6orf89, C7, C8A, C8B, C8orf33, CA5A, CACNB2, CALCRL, CALR, CALU, CAMSAP3, CANT1, CANX, CAP2, CAPN1, CAPRIN2, CARM1, CARMIL1, CASK, CASP9, CAVIN2, CBLC, CBS, CBX1, CCAR1, CCDC120, CCDC150, CCDC167, CCDC198, CCDC47, CCL2, CCL20, CCN1, CCNB1, CCNB1IP1, CCS, CCT3, CCT5, CCT7, CD109, CD1D, CD34, CD4, CD59, CD5L, CDA, CDC123, CDC23, CDC37L1, CDC42BPB, CDC6, CDH23, CDHR2, CDK1, CDK4, CDK5, CDK9, CDKN2A, CDKN2C, CEACAM19, CEBPA, CEBPD, CEBPZ, CENATAC, CENPF, CENPV, CEP164, CEP170B, CEP43, CEP85, CERS2, CES3, CETP, CFTR, CGREF1, CHCHD3, CHKA, CHRD, CHRNA4, CHRNB1, CISH, CKAP2, CKS1B, CLCC1, CLCN7, CLEC4G, CLEC4M, CLIC1, CLN6, CLN8, CLPTM1, CLRN3, CLTRN, CLYBL, CMTM4, CMYA5, CNDP1, CNGA1, CNIH4, COG1, COL27A1, COL4A1, COL4A2, COL6A1, COLEC11, COQ10A, CORO1B, CPD, CPEB3, CPED1, CPNE3, CPQ, CREB3L4, CREM, CRHBP, CRIP3, CRISPLD2, CSAD, CSRNP1, CSRP2, CTBP2, CTH, CTNNA1, CTSA, CTSC, CTXND1, CWC25, CWF19L2, CXCL12, CXCL14, CXCL2, CYB561A3, CYB5R3, CYBRD1, CYC1, CYP1A2, CYP21A2, CYP2A6, CYP2A7, CYP2B6, CYP2C8, CYP2C9, CYP2D6, CYP2D7, CYP2J2, CYP39A1, CYP3A43, CYP3A5, CYP3A7, CYP4A11, CYP4A22, CYP4F12, CYP4F2, CYP4F3, CYP4V2, CYP7A1, DAD1, DAPK1, DAPK3, DARS2, DBNDD1, DCK, DCN, DCUN1D2, DCUN1D3, DCXR, DDB1, DDIT4, DDOST, DDRGK1, DDTL, DDX19B, DDX60, DEPDC1B, DEPDC7, DGCR2, DGCR8, DHODH, DHRS1, DHRS4L2, DHRS7, DHTKD1, DLAT, DLC1, DLG5, DNAH1, DNAJC12, DNALI1, DNASE1L3, DNHD1, DNMBP, DOCK5, DOLK, DOT1L, DPP4, DPT, DPY19L4, DRAM1, DSE, DSP, DTD1, DTNA, DTX1, DTX4, DTYMK, DUSP1, DUSP10, DUSP5, DYNC1H1, DYRK2, E2F1, EBNA1BP2, ECHDC2, ECM1, ECT2, EDIL3, EEIG1, EFHD1, EGFL7, EGLN2, EGR1, EHMT2, EIF4E3, EIF5B, ELL, ELN, ELOVL1, ELOVL5, ELOVL7, EMC2, EMC7, EMC9, ENAH, ENC1, ENO1, ENO2, ENO3, ENOSF1, ENPP4, ENTREP3, EPB41L4B, EPDR1, EPHA2, EPHX2, EPM2A, EPOR, EPRS1, ERAP1, ERCC5, ERG, ERMARD, ERMP1, ESAM, ESM1, ESR1, ESRP2, ETS2, ETV4, EVA1A, EXOC2, EXOC3L4, EXOSC4, EXOSC5, EXOSC6, F11, F12, F13A1, F7, FAAH, FABP1, FADS1, FADS2, FAM13A, FAM149A, FAM193B, FAM220A, FAM221A, FAM229B, FAM53C, FAM91A1, FAM9B, FARS2, FASN, FAT1, FAXDC2, FBLN5, FBP1, FBRSL1, FBXL12, FBXO21, FBXO32, FBXW7, FCN2, FCN3, FDPS, FDXR, FEN1, FES, FETUB, FGFR1, FGFR3, FGGY, FGR, FHL1, FIGNL1, FILIP1L, FKBP9, FLNA, FLT1, FNBP1L, FNDC4, FOS, FOSB, FOXA3, FOXO1, FOXRED2, FREM2, FRMD4B, FTCD, FYB1, FYB2, FYN, FYRD1, FZD6, G6PC3, GABBR1, GADD45B, GADD45G, GALK1, GALK2, GALM, GALNS, GALNT1, GALNT18, GALT, GAMT, GAPDH, GATA4, GATA6, GBA1, GBA3, GBP7, GCDH, GCGR, GCH1, GCKR, GCSH, GDF7, GDPD5, GEN1, GET3, GFM2, GFOD1, GFUS, GGA1, GGH, GGT1, GGT5, GHR, GIGYF1, GIPC2, GJA1, GLA, GLB1, GLMP, GLT1D1, GLUD1, GLYATL1, GLYCTK, GMDS, GMFB, GMNN, GNA12, GNAO1, GNB4, GNMT, GNS, GOLGA8A, GOLGA8B, GOLM1, GOLPH3L, GOLT1B, GOT1, GPAA1, GPAT3, GPATCH4, GPC3, GPHRB, GPR137, GPRC5B, GPSM3, GPT, GPT2, GRAMD1C, GRAMD4, GRB14, GREM2, GRHL1, GRINA, GRN, GRTP1, GSDMB, GSTA2, GSTM2, GSTZ1, GTF2H3, GTF2I, GTF2IRD2B, GUCY2C, GUSB, GYG2, GYS2, H1-0, H1-2, H2AC6, H2AZ1, H2BC12, H2BC21, H4C9, HACD3, HAL, HAMP, HAO2, HBP1, HCLS1, HDAC11, HDAC6, HEATR1, HEATR6, HEBP2, HECA, HES1, HEXA, HEXB, HFE, HGD, HGF, HGFAC, HGH1, HGS, HIRA, HKDC1, HLTF, HMGA1, HMGB2, HMGCS1, HMGN3, HMGN4, HMOX1, HNF1B, HOGA1, HOOK2, HOOK3, HPCAL1, HPGD, HPS5, HS1BP3, HS3ST3B1, HSBP1L1, HSCB, HSD17B13, HSD17B14, HSD17B2, HSD17B3, HSF1, HSP90AB1, HSPA13, HSPA5, HSPA8, HSPB1, HSPB8, HSPG2, HTATIP2, HTRA2, HYAL1, HYOU1, IARS2, ID1, ID2, IDNK, IDO2, IER2, IFI27L1, IFI44L, IFITM10, IFNLR1, IFT46, IGF1, IGF2, IGFBP1, IGFBP3, IGHMBP2, IGSF3, IL10RA, IL11RA, IL1R2, IL1RAP, IL1RN, IL33, IL4R, ILF2, ING5, INMT, INPP1, INPP5B, INPP5E, INPP5K, INTS2, INTS6, IQGAP3, IRAK1, IRF7, IRF8, ITGA2, ITGA6, ITGA9, ITGAV, ITGB1, ITGB4, ITIH4, ITPRIPL2, IYD, JCHAIN, JDP2, JKAMP, JRKL, JUNB, JUND, KAT2A, KAT5, KATNAL2, KBTBD11, KCND3, KCNMA1, KDM2B, KDM6B, KDM8, KIF23, KIF2A, KLF13, KLF4, KLF7, KLHDC4, KLHL12, KLHL2, KLHL36, KLKB1, KMO, KPNA2, KRT19, KRT7, LACTB2, LAGE3, LAMA3, LAMC1, LAMP2, LANCL1, LAPTM4B, LASP1, LCAT, LCN12, LCN2, LCP2, LDB2, LDLR, LECT2, LIF, LIFR, LILRB5, LIMCH1, LIMS2, LIPC, LMAN2, LMBR1L, LMBRD2, LMNA, LMNB1, LNPEP, LONP1, LONRF1, LPA, LPXN, LRAT, LRP10, LRPAP1, LRRC14, LRRC28, LRRC3, LRRC42, LRRC45, LRRC59, LRRC75B, LRRFIP2, LTAP1, LTB4R, LUC7L, LUC7L2, LUC7L3, LY6E, LYVE1, LYZ, LZTFL1, M6PR, MAD1L1, MAD2L2, MAF1, MAFG, MAGED2, MAGI1, MAGT1, MAN1C1, MAN2B1, MAP1LC3A, MAP2, MAP2K3, MAP4, MASP1, MAST3, MAT2A, MATCAP1, MBNL2, MCAM, MCC, MCM2, MCM3, MCM4, MCM5, MCM6, MDGA1, MDH2, MDK, MDM4, MDN1, MEA1, MED16, MED22, METTL13, METTL21A, MFAP3L, MFAP4, MFGE8, MFSD2A, MFSD6, MGAT5, MGLL, MIA2, MICALL2, MIDN, MIF4GD, MKI67, MKNK1, MLEC, MLKL, MLLT1, MLPH, MLXIP, MLXIPL, MMAB, MMGT1, MMP14, MMP19, MOB3C, MOGAT2, MOGAT3, MPC1, MPP1, MPPE1, MPPED1, MPRIP, MPZ, MPZL1, MRC1, MRPL13, MRPL24, MRPL57, MRPS18A, MRPS23, MRPS6, MS4A6A, MS4A7, MSH2, MSI2, MSRA, MST1, MSTO1, MT-ATP6, MT-ATP8, MT-CO1, MT-CO2, MT-CO3, MT-CYB, MT-ND1, MT-ND2, MT-ND3, MT-ND4, MT-ND4L, MT-ND5, MT-ND6, MT1A, MT1E, MT1F, MT1G, MT1H, MT1M, MT1X, MT2A, MTFR1L, MTHFR, MTSS2, MTX1, MUC13, MUC20, MUTYH, MYDGF, MYH14, MYH3, MYL6B, MYO10, MYO1D, MYO1F, MYO5B, MYO7A, MYOM1, MZT1, N4BP2L1, N4BP2L2, NAB2, NAGS, NASP, NAT1, NAT2, NAV2, NAXD, NAXE, NBAS, NCAPG2, NCKAP1, NCOA2, NCOR1, NCSTN, NDRG1, NDRG2, NDUFB8, NDUFS2, NECAB2, NEDD1, NEIL1, NEK7, NES, NEU1, NFATC2, NFIA, NFIC, NFIL3, NFKBIZ, NHERF2, NHP2, NHSL3, NIBAN2, NIN, NIPA2, NISCH, NMRK1, NNMT, NOCT, NOP9, NOSTRIN, NOTCH3, NOTCH4, NPC1L1, NPHP3, NPIPB15, NPIPB4, NPIPB5, NQO1, NR0B2, NR1H3, NR1I2, NR1I3, NR2C2AP, NR4A2, NRCAM, NRDE2, NRG1, NRIP1, NSMCE2, NSUN6, NT5E, NUDCD1, NUGGC, NUSAP1, NXN, NXT2, OAT, ODF2L, OGDH, OGDHL, OIT3, OLA1, OPLAH, OR2I1, ORMDL2, OS9, OSBPL11, OSBPL6, OTUD6B, OVGP1, OXER1, OXLD1, P2RX7, P4HA2, P4HB, PABPC1L, PACSIN2, PAIP2B, PALM3, PANK1, PARP1, PARP10, PARP6, PARVG, PBLD, PBX1, PCBP1, PCBP4, PCK1, PCNA, PCOLCE, PDCL, PDE11A, PDE2A, PDE9A, PDGFA, PDGFD, PDGFRA, PDIA4, PDIA6, PDK1, PDK2, PDLIM2, PDZK1IP1, PER1, PER2, PER3, PEX2, PFKFB1, PGGHG, PGK1, PHB1, PHETA1, PHF11, PHF14, PHF6, PHGDH, PHKG2, PHLDA1, PHYH, PHYHD1, PIEZO2, PIGC, PIGK, PIGL, PIGN, PIGT, PIGU, PIM3, PIP4K2C, PKHD1, PLA2G15, PLAAT3, PLCB2, PLCG2, PLEKHA2, PLEKHA8, PLGLB1, PLGLB2, PLGRKT, PLIN1, PLIN3, PLIN4, PLIN5, PLK3, PLOD3, PLPP1, PLS1, PLS3, PLVAP, PLXNA1, PLXNB1, PMS2, PNPLA7, PNPO, PNRC1, PODXL, POFUT2, POGK, POLB, POLH, POLR1E, POLR2J3, POLR2K, POLR2L, POU6F1, PPARA, PPAT, PPFIBP2, PPIB, PPIL1, PPL, PPM1K, PPM1L, PPP1R1A, PPP1R37, PPP1R3B, PPP1R3C, PPP2R1B, PPP2R2A, PPP6R1, PPRC1, PPT1, PRC1, PRDX1, PRDX2, PRDX4, PRELP, PREPL, PRKAA2, PRKAB2, PRKAG2, PRKDC, PRKRA, PRMT1, PRMT5, PROC, PRODH2, PROZ, PRR5, PRRC2C, PRSS8, PRXL2B, PSAP, PSAT1, PSD4, PSKH1, PSMC1, PSMD10, PSMD14, PSMD2, PSMD4, PSMD7, PSMD8, PSME3, PSPH, PTGFRN, PTMS, PTP4A3, PTPN18, PTPN3, PTPRB, PTPRG, PTPRS, PTS, PTTG1, PXMP2, PYCR3, PYGB, PZP, QDPR, RAB17, RAB1B, RAB26, RAB31, RAB3B, RAB5C, RACGAP1, RAD21, RAMP3, RAP2A, RASEF, RASGEF1B, RASSF2, RASSF5, RBBP4, RBIS, RBM12B, RBM45, RBM5, RBM6, RBMS1, RBMX2, RBP1, RBP5, RBPMS, RCAN1, RCBTB1, RCBTB2, RCL1, RCN2, RCN3, RECQL, REG1A, REPS1, RETREG1, RFX5, RFXANK, RGL3, RGN, RGP1, RGS5, RHOB, RIDA, RIPOR3, RMI1, RNASE1, RND1, RND3, RNF121, RNF152, RNF157, RNF26, RNF40, RNF43, RNPC3, ROBO1, RPH3AL, RPL30, RPN2, RPS5, RPTOR, RRAGD, RRM1, RRM2, RSRC1, RTF1, RTTN, RUSF1, RXRA, S100A13, SAE1, SALL1, SAMD5, SAMM50, SARDH, SAT2, SATB1, SCAF1, SCAMP3, SCG5, SCN8A, SCN9A, SCO2, SCPEP1, SDS, SDSL, SEC11C, SEC24C, SEC31B, SELENBP1, SELENOF, SELENON, SELENOO, SELENOP, SEMA6C, SERINC2, SERPINA11, SERPINB8, SERPINB9, SERPINE1, SERPINF2, SERTAD1, SESN1, SESTD1, SF3B4, SFN, SGSM2, SH3BP2, SH3PXD2A, SH3TC1, SHANK3, SHB, SHBG, SHC1, SHC2, SHFL, SHISA4, SHPK, SIGLEC1, SINHCAF, SIRT3, SIRT5, SKAP1, SKIC3, SLA, SLC12A2, SLC13A5, SLC15A1, SLC17A5, SLC17A9, SLC19A3, SLC20A1, SLC22A1, SLC22A10, SLC22A11, SLC22A3, SLC22A7, SLC23A2, SLC25A18, SLC25A27, SLC25A28, SLC25A37, SLC25A42, SLC25A45, SLC25A47, SLC26A2, SLC27A5, SLC28A1, SLC29A1, SLC29A2, SLC30A6, SLC35B2, SLC35E2B, SLC35F6, SLC38A1, SLC38A12, SLC38A2, SLC39A1, SLC39A10, SLC39A13, SLC39A5, SLC39A6, SLC39A7, SLC41A3, SLC43A1, SLC43A3, SLC45A3, SLC47A1, SLC4A2, SLC50A1, SLC51A, SLC52A2, SLC5A9, SLC66A1, SLC6A12, SLC6A13, SLC6A16, SLC6A6, SLC6A8, SLC7A11, SLC7A2, SLC9D1, SLCO1B3, SLFN13, SMARCC2, SMC2, SMC3, SMCO4, SMG8, SMIM14, SMIM24, SMYD2, SMYD3, SNAPC4, SND1, SNED1, SNRK, SNRNP70, SNRPC, SNRPE, SNX27, SOCS2, SOCS3, SORBS2, SORL1, SORT1, SOX6, SPARC, SPARCL1, SPART, SPATA18, SPATA6L, SPG7, SPINK1, SPIRE2, SPP1, SPP2, SPPL2B, SPRY2, SPRY4, SPRYD4, SPTBN2, SQLE, SQSTM1, SRD5A2, SREBF1, SRRT, SRSF11, SRSF8, SSNA1, SSR1, SSR2, SSR3, ST14, ST3GAL6, STAB1, STAB2, STAM, STAT2, STAT4, STC1, STEAP3, STIP1, STK39, STK40, STMN1, STOML1, STS, STT3A, STXBP6, SUCO, SULF2, SULT1A1, SULT1A2, SULT1C2, SULT1E1, SUMF2, SURF2, SYNE1, SYNE4, SYNGR2, SYNPO2, SYPL1, SYT12, SYT7, TAF2, TAF3, TAGLN2, TAP1, TAP2, TARS2, TBC1D7, TBCD, TBX15, TCF19, TCF7L1, TCIM, TDRD10, TDRKH, TDRP, TENM1, TENT4A, TENT5A, TENT5C, TERF1, TESC, TFRC, TGDS, TGFB3, TGM3, TGS1, THBS1, THBS3, THEM6, THRA, THRB, THY1, TIAM1, TIPE1, TJP2, TK1, TKFC, TKT, TLE2, TLR4, TM2D1, TM4SF4, TM6SF2, TMBIM1, TMC4, TMC8, TMCO1, TMED2, TMED7, TMED9, TMEM101, TMEM106C, TMEM109, TMEM120B, TMEM131L, TMEM132A, TMEM14A, TMEM161B, TMEM178A, TMEM179B, TMEM186, TMEM220, TMEM25, TMEM250, TMEM256, TMEM38B, TMEM45A, TMEM50A, TMEM54, TMEM64, TMEM65, TMEM80, TMEM82, TMEM86B, TMEM98, TMPRSS2, TMPRSS6, TMT1A, TMX1, TNFRSF19, TNFRSF21, TNFSF14, TNK2, TNRC6A, TNRC6C, TNS2, TOM1L1, TOM1L2, TOP2A, TP53I13, TP53I3, TPD52L1, TPGS2, TPP1, TPRG1, TPT1, TPX2, TRAF7, TRAM1, TRAPPC6A, TRAPPC9, TRIB1, TRIM15, TRIM16, TRIM22, TRIM66, TRIM68, TRIR, TRO, TSPAN15, TSPAN31, TSPAN8, TSPOAP1, TSPYL2, TTC38, TTC39A, TTC39B, TTC9, TTPAL, TTR, TUBA1B, TUBA1C, TUBA4A, TUBB6, TUBE1, TUBG1, TUFT1, TWF2, TXNDC16, TXNRD1, U2AF1, UBE4A, UBL7, UBXN2B, UCK2, UGT1A6, UGT1A9, UGT2A3, UGT2B11, ULK1, UPF2, UPF3A, UPP1, URGCP, UROC1, USP2, USP9Y, UTP14C, UXS1, VAMP1, VANGL1, VARS1, VCP, VCPKMT, VIPR1, VKORC1, VNN1, VPS13B, VPS28, VPS45, VPS52, VPS72, VPS9D1, VWCE, VWF, VXN, WASHC1, WASHC5, WDCP, WDR27, WDR59, WDR72, WEE1, WHR1, XDH, XRCC6, YAF2, YBX3, YEATS4, YIF1B, YIPF2, YIPF3, YIPF5, YPEL2, ZBTB16, ZBTB22, ZBTB33, ZBTB41, ZBTB6, ZC2HC1C, ZC3H13, ZCCHC24, ZCWPW1, ZDHHC11, ZDHHC11B, ZDHHC9, ZEB2, ZFP1, ZFP36, ZG16, ZMPSTE24, ZNF10, ZNF133, ZNF160, ZNF18, ZNF202, ZNF211, ZNF266, ZNF275, ZNF316, ZNF322, ZNF331, ZNF358, ZNF385B, ZNF395, ZNF496, ZNF563, ZNF577, ZNF600, ZNF623, ZNF692, ZNF700, ZNF736, ZNF770, ZNF783, ZNF814, ZNF83, ZNF862, ZNG1E, ZRSR2, ZSCAN18, ZSWIM6, ZSWIM7, ZWINT
Column: HEP4-2-941-s002.xlsx-Supplementary_Table_2-Unnamed_8
Caption: Click here for additional data file

Genes (892): A2M, AADAC, AAK1, AASS, ABAT, ABCA7, ABCA8, ABCB1, ABCB11, ABCC1, ABCG1, ABCG2, ABHD14B, ABHD6, ABL1, ABL2, ACAA1, ACAA2, ACADM, ACADS, ACADSB, ACAT1, ACAT2, ACER3, ACO1, ACOT2, ACSL5, ACSM3, ACSM5, ADAM15, ADAM9, ADAMTS13, ADAMTSL2, ADGRG6, ADGRL2, ADH1B, ADH1C, ADH5, ADI1, ADISSP, ADK, ADM, ADPGK, AFAP1L1, AFDN, AGMAT, AIFM1, AIG1, AK3, AKAP7, AKNA, AKR1B1, AKR7A3, AKR7L, AKT1S1, ALAD, ALAS1, ALDH1B1, ALDH1L1, ALDH5A1, ALDH6A1, ALDH7A1, ALDH9A1, ALPL, AMDHD1, AMIGO2, AMPD2, ANK3, ANKRD13D, ANO1, ANO10, ANXA10, ANXA13, ANXA4, AP1B1, AP1S2, AP3M2, APOA5, APOL6, AQP3, AQP7, ARHGAP26, ARHGEF10L, ARHGEF16, ARHGEF2, ARID5A, ARL6IP1, ARRB2, ARRDC3, ART4, ARVCF, ASAP1, ASL, ASPDH, ASPH, ASPN, ASS1, ATOH8, ATOSB, ATP1B1, ATP1B3, ATP5MC3, ATP5PF, ATP6V1B2, ATP8B2, ATPAF1, AUH, BAK1, BCKDHB, BCO2, BHLHE41, BKGD, BLNK, BLTP2, BLVRA, BNIP3L, BOK, BPHL, BTD, BTNL9, C1R, C1RL, C1S, C3, C4A, C4B, C9, CA12, CA2, CACFD1, CALU, CAMK2N1, CAVIN3, CBL, CBR1, CBR4, CCDC125, CCDC146, CCDC3, CCDC68, CCDC88A, CCNG2, CCSAP, CD109, CD44, CDA, CDC37L1, CDC50B, CDH1, CDH2, CDKN1A, CDKN2B, CEACAM1, CEP250, CEP85L, CERCAM, CERS2, CES2, CFAP68, CFB, CFH, CFHR3, CFI, CFL2, CFTR, CGN, CHP1, CHPT1, CHST11, CHST15, CHST9, CHSY1, CISH, CLDN1, CLDN3, CLDN7, CLEC2B, CLEC4G, CLEC4M, CLIC1, CLIC6, CLIP2, CLPX, CLRN3, CLYBL, CMTM7, COBLL1, COL16A1, COL18A1, COL5A2, COLEC10, COLEC11, COLGALT1, COQ9, COXFA4L2, CPE, CPEB3, CPT1A, CPT2, CPTP, CRAT, CRYL1, CSAD, CSTA, CSTB, CTH, CTSK, CTSO, CTXND1, CX3CL1, CXCL10, CXCL9, CYB5D2, CYB5R4, CYBC1, CYP1A2, CYP1B1, CYP2D7, CYP39A1, CYP3A4, CYP4V2, CYRIA, CYRIB, DAB2, DACT2, DCPS, DDAH2, DDIT4, DDO, DDT, DDTL, DEFB1, DEGS1, DENND5A, DHODH, DHRS1, DHTKD1, DIPK1A, DMD, DMXL2, DNAJC16, DNAJC25, DNAJC5, DNALI1, DNASE1L3, DRAM1, DSC2, DTX1, DUOX2, DUSP16, EAF1, EARS2, EBPL, ECHDC2, ECHS1, ECM2, EDNRB, EHBP1, EIF4EBP1, ELL, ENO2, ENPEP, ENPP2, ENTPD1, ENTPD5, EPB41L4B, EPHA2, EPHA3, EPHX2, ERBB2, ERICH5, ERLIN1, ERO1A, ESR1, ESRP2, ETFA, ETFB, ETFDH, ETFRF1, ETV5, ETV6, EXOC3L4, F13A1, F2RL1, FAAH, FAH, FAHD1, FAHD2A, FAM149A, FAM53B, FAM53C, FAM8A1, FAXDC2, FBLN5, FBP1, FBXO41, FBXO8, FCGBP, FCN3, FDX1, FGFR2, FGFR3, FKBP14, FLRT3, FMNL2, FMNL3, FMO4, FMO5, FN3K, FNDC5, FNIP2, FTH1, FTL, FUOM, FYB2, G6PD, GAB2, GADD45A, GADD45G, GALNT10, GALT, GAS2, GATM, GCAT, GCDH, GCH1, GCKR, GCSH, GDA, GGCX, GGT5, GHR, GJB2, GLA, GLIPR1, GLRX5, GLTPD2, GLUD1, GMNN, GNA12, GNA13, GNE, GNMT, GNPNAT1, GOLGA3, GOT1, GOT2, GPHN, GPLD1, GPM6A, GPR137B, GPRC5B, GPX3, GRAMD1A, GRAMD1C, GRB2, GRHPR, GRK3, GRK6, GSDME, GSTA4, GSTZ1, GTPBP2, GUCY1A1, GYS1, H2AX, HAAO, HADHB, HAGH, HDAC6, HDHD3, HEBP1, HGF, HIBADH, HIBCH, HIF1A, HIGD1A, HILPDA, HINT2, HLF, HMGCL, HMOX1, HNF4G, HOGA1, HOMER2, HPGD, HPX, HS3ST3B1, HSD11B1, HSD17B10, HSD17B4, HSD17B8, HSDL2, HSPA13, IDH2, IDNK, IER5, IFIT1, IFIT2, IL18R1, IL32, IMMP2L, IMPDH1, INAFM2, INHBA, INMT, INPP5D, INSIG1, IP6K1, IPMK, IQGAP2, IRAK1, IRF6, ITGA1, ITGA5, ITGA9, ITGAE, ITGAX, JAML, JCAD, JCHAIN, JPT1, KCNJ8, KCNK1, KCTD17, KDM4B, KDM8, KGD4, KIF12, KIF2A, KLC4, KLF13, KMO, KRT17, KRT23, KRT7, KRT8, LAD1, LAMA4, LAMC3, LAMP2, LCAT, LCN2, LDHD, LEPR, LGR4, LHPP, LIFR, LIMK1, LIMS1, LIN7A, LIPC, LMNB2, LONP2, LOX, LPCAT1, LPIN2, LRCOL1, LRP5, LRRC28, LSR, LYRM1, MACROD1, MACROH2A1, MAFB, MAFG, MAN2B1, MANBA, MAOB, MAP1LC3A, MAP3K3, MAP7, MAP7D1, MARCHF2, MARCHF9, MARCKS, MCCC1, MCCC2, MCEE, MCUB, MDH1, MED22, MET, MFGE8, MFSD2A, MGAT1, MGAT4A, MGAT5, MGMT, MGST2, MICAL1, MICALL1, MLIP, MLYCD, MMAA, MMP14, MMP15, MMP7, MMUT, MOB3A, MOGAT2, MORC4, MPC1, MPV17L, MRPL16, MRTFA, MSANTD3, MSRB1, MSRB3, MTCL2, MTHFD1, MTHFD1L, MTRES1, MTSS2, MUC3A, MUC6, MXD1, MYH14, MYO10, MYO5A, MYO9B, MYOM1, MYRF, NADK2, NARF, NAT2, NCAPD2, NCOR2, NDRG1, NDRG2, NDUFAF1, NDUFAF4, NFASC, NHERF2, NIBAN1, NICOL1, NIPSNAP1, NIT2, NNMT, NNT, NPC2, NR1I3, NR5A2, NSMAF, NSUN6, NT5DC1, NTHL1, NUAK1, NUGGC, NUP62, OASL, OCIAD2, OCLN, OGDHL, OGFRL1, OIT3, OLFM2, OPLAH, OR2I1, OSBPL3, OSBPL8, OSGIN1, OTUD1, P2RX7, P4HA2, PAIP2B, PAM, PAMR1, PAWR, PC, PCCA, PCCB, PCK1, PCK2, PCOLCE2, PCTP, PCYOX1, PDE4A, PDHA1, PDIA5, PDK1, PDK3, PDLIM3, PDLIM7, PDXDC1, PDXK, PEA15, PECR, PEMT, PER3, PERP, PEX11A, PFKFB1, PFKFB3, PFKFB4, PGK1, PGLYRP2, PGM1, PHF21A, PHLDA3, PHTF2, PHYH, PHYHD1, PIGV, PIK3C2G, PIK3IP1, PIP5K1C, PKHD1, PKM, PKN1, PKP2, PLA1A, PLCB3, PLCXD3, PLD1, PLEKHA2, PLEKHA6, PLEKHG2, PLEKHO2, PLP2, PLPP1, PLPP6, PLS1, PLVAP, PLXDC2, PLXNA1, PLXNC1, PMPCA, PNPLA7, POFUT4, PON2, POR, PPARA, PPARD, PPARGC1A, PPID, PPL, PPM1F, PPM1M, PPP1R15A, PPP1R18, PPP1R1A, PPP2R1B, PPP6R1, PPT1, PRAP1, PRDX6, PROS1, PRSS8, PTGS1, PTP4A1, PTPN1, PTPN6, PTPRH, PTPRJ, PUS3, PXDC1, PYGB, PYROXD2, RAB26, RAB3IP, RACGAP1, RAI14, RANBP10, RAP1GAP, RAP2B, RAPGEF1, RAPGEF4, RASSF3, RASSF4, RBKS, RBP1, RBP5, RBPJ, RCAN2, RCL1, REEP4, RELB, RELN, REPS2, RETSAT, RGN, RGS16, RGS2, RHOB, RHOD, RHOG, RHOQ, RIN3, RIPK2, RIPK4, RIPOR3, RIT1, RMDN2, RNF145, RNF216, RORC, RRAGD, RTP4, RUNX1, S100A10, S100A14, SAA2, SAP30, SARDH, SAT2, SCCPDH, SCN1B, SCP2, SDC4, SDHA, SDHB, SDHD, SEC14L2, SELENBP1, SELENON, SELENOP, SEPSECS, SEPTIN4, SERPINA11, SERPINA3, SERPINA4, SERPINE1, SERPING1, SERTAD2, SFRP4, SFRP5, SFXN2, SFXN3, SH2D4A, SH3BGRL2, SH3BP4, SH3D19, SH3PXD2A, SH3PXD2B, SHBG, SHKBP1, SHROOM1, SHROOM3, SIAE, SIPA1L2, SIRT5, SKAP1, SLC12A8, SLC16A10, SLC16A13, SLC16A2, SLC19A3, SLC1A2, SLC1A4, SLC1A5, SLC25A13, SLC25A15, SLC25A20, SLC25A27, SLC25A30, SLC25A33, SLC25A42, SLC25A47, SLC26A11, SLC26A6, SLC27A1, SLC27A4, SLC2A1, SLC2A10, SLC2A5, SLC2A9, SLC35C1, SLC35D2, SLC39A14, SLC41A1, SLC41A2, SLC43A2, SLC4A4, SLC5A6, SLC6A12, SLC6A6, SLC6A8, SLC75A1, SLC7A5, SLC9B2, SLPI, SMARCA1, SMG9, SMIM14, SMOX, SNX8, SOAT1, SOCS2, SOD1, SORD, SPATA6L, SPHK1, SPP2, SPRED1, SPRYD4, SPTBN2, SPTLC3, SRD5A1, SRGAP2, SSH2, STAB2, STARD9, STAT5A, STC2, STEAP2, STMN1, STX6, SUCLG1, SUCLG2, SULT1A1, SULT1A2, SULT1B1, SUOX, SWAP70, SYBU, SYNGR2, SYT8, TACC3, TATDN2, TBC1D24, TCEA3, TCF3, TDO2, TFRC, TGFB1, TGFBR1, THNSL1, THNSL2, TIMP3, TJP3, TKFC, TKT, TLE3, TLR3, TM4SF4, TM7SF2, TMCO6, TMEM132A, TMEM164, TMEM176B, TMEM177, TMEM184A, TMEM192, TMEM53, TMEM65, TMEM86B, TMPRSS2, TMT1B, TNC, TNFAIP8, TNFSF10, TPD52L2, TPM2, TPMT, TRAF3, TRAF5, TRIM65, TRO, TRPS1, TRUB2, TSPAN6, TSPAN8, TSTD1, TTYH3, TUBE1, TWF2, UBE2Q2, UBE2S, UBTD1, UBXN8, UCK2, UNC5B, UNC5CL, UPP1, UQCRQ, VCAM1, VEGFB, VOPP1, VPS37C, VWA8, WARS1, WDR59, XBP1, XDH, YEATS2, YKT6, ZBTB33, ZNF395, ZNF432, ZNF865, ZYX
Column: HEP4-2-941-s002.xlsx-Supplementary_Table_3-Unnamed_1
Caption: Click here for additional data file

Genes (25): ABL1, ALK, CTNNB1, DNMT3A, EGFR, ERBB4, FGFR3, FLT3, HNF1A, IDH1, IDH2, JAK3, KDR, KIT, MET, MPL, NPM1, PIK3CA, PTEN, PTPN11, RET, SMAD4, SMARCB1, TP53, TSC1
Column: HEP4-2-941-s002.xlsx-Supplementary_Table_11-Unnamed_6
Caption: Click here for additional data file

Genes (49): ABL1, AKT1, ALK, APC, ATM, BRAF, CDH1, CDKN2A, CSF1R, CTNNB1, DDR2, DNMT3A, EGFR, ERBB2, ERBB4, EZH2, FBXW7, FGFR2, FGFR3, FLT3, FOXL2, GNA11, GNAQ, GNAS, HNF1A, HRAS, JAK2, JAK3, KDR, KRAS, MAP2K1, MET, MLH1, MPL, MSH6, NOTCH1, NPM1, NRAS, PDGFRA, PTEN, PTPN11, RB1, RET, SMAD4, SMO, SRC, TP53, TSC1, VHL
Column: HEP4-2-941.nxml--Gene
Caption: in our resected or explanted cohorts harbored mutations in the proto‐oncogenes colony stimulating factor **1**  Cancer‐Related Genes Mutated in Each of the Analyzed Samples and Number of Mutations Detected per GeneABL1AKT1ALKAPCATMBRAFCDH1CDKN2ACSF1RCTNNB1DDR2DNMT3AEGFRERBB2ERBB4EZH2FBXW7FGFRlFGFR2FGFR3FLT3FOXL2GNA11GNAQGNASHNF1AHRAS1DH11DH2JAK2JAK3KDRK1TKRASMAP2K1METMLH1MPLMSH6NOTCH1NPM1NRASPDGFRAP1K3CAPTENPTPN11RB1RETSKT11SMAD4SMARCBlSMOSRCTP53TSC1VHL

Paper: PMC6078210
